Paper: PMC7310562 (part 3 of 6)
Source: Rummagene, which extracts columns of genes from supplementary tables. Genes are given as human symbols even where the study used another organism, and not in the table's order.

Column: 12862_2020_1633_MOESM1_ESM.xlsx-Table_S8-AMY
Caption: data across multiple brain regions downloaded from the Allen Brain Atlas [24, 25] (Table **1**)  Additional file 1: Supplementary Tables S1–S12
Genes (1742): FANCB PRPF8 CFLAR CLYBL PDE8A PALMD FOXP4 TK2 NAB1 CLIP3 NPDC1 ZFYVE21 FLVCR1 SFRP1 ARL5B MALT1 PBRM1 TFAP2E SAP18 MYO1D CHL1 EBAG9 DDX23 PER2 FUNDC1 H1-6 CTSB NPEPL1 S1PR3 TSSK6 MPLKIP MORC2 BCAN NDST3 SPCS3 TRIM28 SENP1 FAT4 UGCG CEP164 CTSW ETNK1 GRIA1 SPAG16 RFX1 MORF4L1 PLD2 PDIA2 VPS29 BST2 CDK6 ZEB1 DRAXIN METTL1 KCNE4 ANXA4 B3GNT6 NOSTRIN WDHD1 TDRD7 ATP2C1 ZNF471 ABCE1 PMAIP1 XPO7 TAPBP HS2ST1 USP36 ZNF503 NANP AKT1 TOMM20 KIR3DL2 ME2 POMT1 PDLIM1 TNFAIP3 PIK3R2 PCDH18 ANKRD18A EMC2 PIGK TTC23 STARD3 PRODH2 ST3GAL3 METTL9 MRPL17 VIRMA PI15 UBL5 SOX9 PSME4 BUB3 TTC28 TMEM54 CD44 SPTLC2 ILF3 PLEKHJ1 CD86 CDC27 RFC5 UHRF1 HSP90B1 ENTPD1 RPL41 CYP4V2 SLC8B1 SERINC2 EIF4B NUDT12 PLEKHG2 DCDC2 FLOT1 ZBTB5 EFTUD2 PRKCI PRADC1 CA13 COG1 KPNA4 LRRC59 TSC2 H2AC15 SPATA6 ANAPC10 ARK2C ALDH1L1 TBC1D15 EOMES MAPKAPK3 AGBL5 SMAD7 BIRC5 TMEM94 DUSP4 THBD STX17 CRHR1 SDHAF3 LHX5 AZI2 ZNF692 GPX8 ARHGAP6 PDE1A PBK LYNX1 PSMA3 ZNF418 CHML ID4 GNPNAT1 PACSIN3 SF3A1 TRIM14 USP51 ERH ADRM1 TMEM132E SLC25A40 SOCS4 LGALSL E2F2 MRPS11 PPA2 ZNF85 RTKN2 TRIM22 MCM10 MED20 TMEM263 C1S FZD8 ZNF138 FBLN1 MMD2 TPT1 HRC VAMP2 ZNF579 TOX RORA CCDC142 MOSPD1 HSF2 IDH3G NADSYN1 BACH1 OSGIN2 PIK3R3 PPFIBP2 SESN3 PBLD NUF2 MORC3 MEGF10 SERPINA3 PRKCG STOM KIF23 GAL3ST4 CCDC158 SLCO2B1 DIO2 C1QC NFYA PCBP2 MOV10 INPP5B AP1S3 ISLR CHURC1 TXNDC17 PHKA1 NEK10 BMPR1B ZGPAT DLGAP4 CHMP5 TIPRL ZNF398 GSTM4 MAT2B TMEM18 SNX18 COX16 SLC6A19 STX11 GGH GPR34 CDHR1 GPX7 MRPS26 ATP8B3 ZBTB11 MMACHC NUCB2 FAM53B NMD3 ITPR2 PRKDC TNFSF10 ADCK1 ERCC1 TEX10 DENND5A COPS2 HIVEP3 RPL9 SKIL CETN2 ABCD2 KDM5B PSMB5 ZBTB2 SNAI1 GFAP MMP28 PUS3 QSOX1 CHD1 RAD17 ADD1 CACUL1 ELMO2 DMRTA1 NCBP1 SMC4 NUMA1 LPIN1 GPR17 GNG4 NR1D1 RLIM TARS3 TEX9 CLASP1 EIF3J GPD1 DEPDC1 SEMA4A GNS KLHL9 FAM168A ADRA1A CCNA1 STOML3 PYGL ZSWIM1 CHCHD3 NDUFAF5 CYTL1 SNX33 DPYSL4 SCAND3 STAT6 DCBLD1 DDRGK1 ZNF92 HNMT GPR78 METTL4 A2M FILIP1 FOS ITCH SNX13 TRIM15 SEPHS1 GK CHST6 ANAPC2 DDX56 IRS4 IFITM1 TCIRG1 RCOR2 CCDC87 H2AC11 AKAP6 SAR1A SLIRP ZNF646 NDUFA10 ODR4 CCDC80 RIPK2 PTS ACAD10 BCL11B NT5DC1 DNAAF10 ETS1 NOS1AP GYS1 PTPRD BMP7 TTLL3 TYMP ADH5 CBL ANAPC13 LIN7C DNAJB9 RNF213 TAP1 SASH1 DYRK1A TUBAL3 MRPL12 ITGB8 SLC2A14 CHST11 ZBTB6 ZBTB20 FAM216B MYBPC1 TBXAS1 VAV2 BAZ1B STK10 IZUMO1 GXYLT1 ETHE1 TRAM1 MLX DELE1 ARL6IP4 MGP LYRM4 PHYHIPL GRIK2 PLCD3 EIF3M RBCK1 FAM187B ARSK RCE1 ARSF NLK LCNL1 FGFR2 MCMBP RNF113A MX2 QPCTL LRRC45 PDZRN3 ZBTB35 LGALS1 BEND7 GTF2H4 ZNF76 ZNF697 ZNF506 PRKCA TM7SF3 TRPC1 YEATS2 IMPA1 RFT1 LIN7A CTDSPL2 HBS1L TMEM255A ME3 PMM2 BMP1 DYRK3 KDM5C ABCD4 EEF2 TRIP4 YPEL5 RHOJ PGAP3 SPATA6L SERPINA1 CCT5 NOC3L PSMD7 AKNA PPM1B SLC1A3 SIX5 ZNF500 RBM43 PRPF4 RCC1L IFIT2 THBS1 GRAMD2B KRTAP8-1 CTDP1 NEDD9 CDCA2 FASTKD4 GPATCH8 DPY30 KPTN TAF1C AGPAT4 DAB2 SDCBP CYP2B6 SCAND1 HAUS6 RHOT2 ZNF329 MTMR6 MARK3 IFIT3 ARL4C STK11 PABPC5 YIPF5 TOP3B CKS2 FOXK2 FECH STK26 SPC24 STAP1 NDST4 MAZ CNKSR1 MATK GPR85 CFAP36 PSPC1 VASH2 NDUFB6 SEC31B SZT2 VASH1 GABPA SRP68 GLS2 DCBLD2 APAF1 MCPH1 ANKRD49 SLC16A4 CUEDC2 AGPAT5 KIZ AHCYL1 LBX1 DUSP16 USE1 UBE2D3 ZNF567 ARMC1 ITSN2 LRP2 H2AC6 G6PC3 CUL4B LRRCC1 NOL8 PTTG1 DOK3 SLC5A3 ZNF569 PRPS2 FSTL5 IPMK RPF2 KMT2C PASK CPSF4 BCOR RAI14 INKA2 ALKBH5 MRPS7 NOVA1 TMEM150A PRRC2A FADS3 RPLP0 SH3GL1 MED8 TMED3 ADGRB3 ANAPC15 RIOX2 LAPTM4A PERP RBM4 PSMB3 LYPLA1 OLR1 GAS1 PLXNA3 MPHOSPH6 ASCL2 FBXO32 ZBTB21 CAPZA2 LAMA2 CCT4 DUSP19 NFATC2 GIN1 MRPS30 RASSF8 DPM1 KLC4 RHBDL1 BET1 SUFU CEBPD MMD GYPA ZNF621 TACC3 ATP1A2 BAG5 GNL3 MINDY1 PHF21A LMNB2 RPS15 GPN2 THBS3 HAS1 CHMP1B MED11 LPIN2 ANKZF1 EVI2B WAPL BCHE CISD1 CTR9 DTNA SMCHD1 DEPTOR NRIP2 SRSF1 SLC7A6 BAZ2A DHDDS PTPRB LHX9 SLITRK6 ARHGEF2 LLGL1 MAF ACAP3 CSMD2 TMX1 POLR2C DHX29 FDFT1 CCDC59 OLFML2B FANCM IDH1 MEX3C MFAP3L UBA2 APOE IWS1 ALG3 RAB3D CCBE1 NLRP6 ARMC6 FBXL16 TEX28 ADGRG5 LPAR2 LENG8 SLC50A1 REEP6 CRELD1 PLAG1 RUNX2 UMPS GPC3 FAM76B CCNB3 GINS3 MAVS CDKN1B ARHGAP15 ZNF598 TRIM5 EDA WDR91 KIF18A NEK2 MAPKAPK5 JMJD7-PLA2G4B GPATCH2 ZNF257 B4GALNT3 GFUS HTR2A TMED5 FBXL18 ANKRD28 GFOD2 NCKAP1L TMEM126B SCN9A RASAL1 ZFP1 HS1BP3 SCN8A CDCP1 PAK2 TMEM38B GOLGB1 SLC66A3 PRDM1 HOXB3 POLD1 MICU3 LRGUK METTL14 MTCH2 RBM5 PSMD11 ARHGAP18 NCBP2 ZNF208 EEFSEC FCF1 CSPG5 FOXE3 ATP1B2 UBAP2 TRAPPC3 SIGLEC8 NPRL3 CEP120 SERBP1 LSM4 IKBKB OPA3 TMEM60 ACTN4 JAK1 TLCD1 CTNND1 TNFRSF1B ZNF701 ZNF213 XPR1 COQ10B MED23 CASP3 LRRC3B HPGD OIP5 FZD10 LSM5 ERBB2 CD300LB TK1 ADD3 DDAH1 PDCL PAQR7 IQCK EGFL6 RGL1 CSAD ARHGAP21 LRSAM1 LIMA1 PPIB TRAF5 KHNYN CA5B HINT1 GPC5 MID1 HERC6 REPIN1 PEG3 ELF1 GGT7 ZBTB44 ATE1 DSC2 ATXN7L1 ELAVL1 VIM SNX11 MGAT1 COQ8A TOR1AIP1 F7 ANKS1B PARPBP APBB1IP SMAD2 PARP14 PPARD ZNF573 ZNF738 TMEM177 CYP1B1 NAGA TNRC6B PPIL2 CDK5RAP3 PIK3CB FXYD1 STARD7 CACNA1I RBM15B MB21D2 MCM8 RYR2 CD4 OXSM DSG2 NSD2 RRP1 SRRM4 PRKAB1 S100A8 CCDC120 TLR7 HPD KIF14 RHEB DIABLO SLC39A13 PREX1 ACY3 PHF6 MCF2L2 PDPR CCDC24 BICD1 CAMSAP1 ATF1 CACYBP NRTN TEKT4 AASDHPPT RANBP3L COL6A2 THOC6 EZH1 SERTAD4 HSPB1 AFAP1 CTSA NUMBL MOXD1 INTS2 CCNA2 SGK3 TTC31 FZD3 SORBS2 TRA2B FBXL14 TEX30 BRCA2 BAHCC1 SAMD8 CADM3 TEK UBE2N SLF1 LRRC39 IGF2BP1 IPO7 FKBP4 LSM6 L3MBTL1 RBM33 AP3S2 ABCB8 TSPAN6 MAST2 TPCN1 AP3M1 EPB41 SPDL1 EXOSC4 TRIM7 FOXN2 CBX5 RERGL ABCB6 ZNF618 MCCC2 IL17RD S100A16 CD53 KRT77 STK31 TMED10 ECI1 EXTL2 PNOC VTA1 ZNF547 AKR1A1 RPL15 SMC2 OBI1 NPAS1 TICAM1 IGDCC4 CD84 ATG14 ZNF189 MMP2 SERINC5 IPO5 GLYAT SF3B3 EPB41L5 CEP19 TSHZ2 CST5 CD180 ZCRB1 GHITM TREM2 ING1 BTN2A2 PAG1 GNAS FAM163A SMUG1 NBAS WFIKKN1 LRFN4 MYNN PSMG3 KLHL7 DXO OR1Q1 FOXO3 UCKL1 ANKRD6 MICU2 FGF4 RIT1 CDC6 ZBBX ACTR3B SEC62 SPPL2B NIT1 ISL2 TRMT5 ACO2 EID1 SMIM43 ZNF230 FOXR1 ITGB5 EXOSC6 PEBP4 PDE7A PPM1K PAPSS2 TENT5A ORC3 GSTK1 PTH1R ITM2A AP1G2 NRIP1 EPHB2 COPS5 CDC20 KIF11 EFNB1 NCKIPSD HPS6 NAALADL1 CFAP65 TPM1 CLK3 TBC1D2B FLRT2 SPC25 CTDNEP1 PPDPF SIN3A PILRB SETDB2 SLC7A3 ELAVL3 POGLUT1 TSR1 PIK3CG TMEM97 SPTB NRP1 STAT1 RRM2 U2AF2 TSPAN14 TMEM17 ERAP2 ECT2 FN1 TAP2 TMEM70 MATR3 PPP2R2A SORCS2 ASPH POLI L3MBTL4 TXNDC9 IFI44 UBE2K DNAH10 MICALL1 MMRN2 CBX7 ABHD13 UNC80 CHRNA5 NPHP3 SLC26A1 CDC20B TMEM39B FNBP1 MINK1 PCOLCE CPNE3 PRIMA1 MAST1 TMEM25 FEM1B SGO1 SIKE1 HDAC2 GFRA3 RBM18 GIGYF1 PTPN18 SPON2 OSMR AKAP19 GNAI3 IER2 SLC19A2 DCN HPN SDK2 CDH23 CNOT1 USP1 DDX50 TRIM13 PFKFB3 ENGASE H1-3 MAP2K5 NTNG2 CEP170B NR2C2 DLD DSCAML1 NT5C3A TMEM63A NAA50 SYNE3 DLGAP5 SYT17 STPG2 PTPRK TRO ALDOA NFX1 ASF1A ZNF48 LIMS2 TFAP2C NOXO1 MAGI2 IDI1 MRPS16 IDNK TOP2A STOX1 DNAJC4 KLHL23 B9D2 ZNF267 OSGEPL1 RPA1 IFI16 CGGBP1 PATJ SKIDA1 CDC42 RCN2 CHCHD1 PPIE ADAMTS10 MIDEAS GPC6 WASL WDR59 NECTIN3 NAGLU RSKR RASSF4 CD37 MIS12 FHIT COPS3 VASN TFDP3 SNX32 NDST2 FAM168B RNGTT ZBTB34 AMBRA1 CILP2 RGS6 KPNA5 CLIC4 LCP2 FTSJ3 CSF1 SIK2 SART1 DCTPP1 NIF3L1 RASGRP1 INIP EPM2AIP1 SOX10 COX6A2 BRD8 RPUSD2 MERTK UBE3A TBC1D4 F11R RIMBP2 LZTR1 DCC TNS1 PTMS MED30 ZC3HAV1L KCNK12 SF3B6 MLEC LSM14B NUFIP1 ARL13B PSMD2 CTC1 HSPB6 FANCI ZNF587 RECK STT3B CDK9 FANCC CBX3 IMPACT FAM120C ACTN2 SERAC1 PLOD1 TNFRSF10D EIF3E SCHIP1 PSMD1 BLTP2 NUCKS1 VPS37A RTKN PAPPA2 MTTP PFDN4 MKKS ATP13A4 SGSH FAM3A POLE2 SOX3 STAT2 ZFHX3 CCDC22 PAAF1 MED12 HIPK2 ENOX2 TBC1D23 TES SKA3 DCLRE1A ANKRD29 ORAI1 B3GNT5 MMP11 MBNL3 RGL2 ATP8B4 RPP25L KLK15 DNAJC15 CD81 SLC9A9 ACOX3 ZMYM1 ABHD10 GATM ATAD1 CIZ1 NGB ZNF420 DRC3 CSDC2 BZW2 INTS6 MAP3K12 BHLHE40 RP2 CEBPG SPAG6 JUN COX5A AP4B1 TOP1MT ZDHHC20 GTSE1 SUPT16H TIAL1 SIN3B RBBP8 PKIA TEKT1 MCM6 CCT2 SQSTM1 VPS26A AIP IL17RA PIAS3 GPNMB RMI1 SET EPHA7 GLUL EEIG1 RAD9A PDE4DIP FOXO4 TBC1D19 CLDN9 DGKA PARD6B CD276 PRSS55 MSI1 CYBB GPHB5 ZNF671 SLC6A6 HAVCR2 MGAT2 MMUT DCUN1D4 GPR153 CAPRIN1 NT5E BPIFB6 MRPL2 TRIM47 CLCC1 BLOC1S1 ME1 P3H2 TMEM87B CHAF1A LHX6 CNPY4 XAB2 PUDP PLD1 B3GALT1 PLTP KRT20 CCNB1 WRAP53 KCNJ10 YIF1B CENPK ZNF670 IER5L DHX8 TGFBR3 RNH1 TMEM121 ZNF180 CHAC2 EMG1 RDH11 ABCB1 SELL KIF2C NCAPG HOXB8 ACP3 CDH22 UAP1L1 STAC2 CDK1 TMEM165 BTG4 MTMR2 FCGRT IRAK3 GALT ELAVL2 PFDN1 NAF1 CDC25A CSNK1E POLR2K TAOK3 SELENOO CCL25 CSTF2T RPRD1A HMGCR IL13RA1 NFATC3 CD36 THRB SLC26A11 NOL12 ROR1 MRFAP1L1 CNTN4 CACNA1C FZD7 AURKA LMO3 PIN4 FGFR1 DNAJC9 ZDHHC14 CBFB JUND IQSEC1 CSRNP3 SSRP1 SPMAP2 MTFR1 CD74 TMEM106C RPUSD1 ZNF875 TAGLN B2M EVX1 FTL ZNF689 PAPPA GIT2 SYT12 RBM10 POU2AF1 CLMP CREBBP SRSF5 RPS6 GALNT18 TPK1 ZNF385A BTBD8 STARD3NL ASPM NGLY1 PLEKHG4B GUCY1A2 FARP2 TFAM YJU2B ZNF662 SPA17 CLMN HTRA1 TMEM196 AQR CDK17 PEX2 TYK2 CHDH BBS10 IGBP1 PPIL1 AKR7A3 COBL MAPK1 PDP1 NID1 RNASE1 PTPN6 MAGEH1 GGTA1 MBLAC1 CDC45 SIX3 ZNF568 CHTF8 PNPLA4 POLR3K SKP2 SYNGR4 EMC10 HSF4 HSDL1 SCAMP1 BTG3 IPO13 COBLL1 PLPP5 RNFT2 TLL2 CDC42EP1 LTA4H ALAD WNT16 CDKN2AIP TMEM209 CYB5B PHB1 VMP1 TOP1 WDR89 DNAJC17 TP53 SRGN XRCC5 ITGB2 ADAM15 TNK2 ROBO4 DDX18 ZNF219 CTSK SPSB3 KIF4A LMBRD1 NAP1L1 PPP6R3 DCAF6 GATAD2A CEP44 HEPACAM PON2 GTF3C3 TKTL1 TMUB2 GNL2 EPHX4 PADI2 FOXP2 TGFBI NDN PAK1IP1 BTBD3 PREB FBXO5 MTG2 TBC1D1 BCL2L13 SELENOT CC2D1B TIMP3 RAB29 H6PD USP47 SLC2A13 HCRTR2 PRIM2 ANKH NUDT21 GLRX B4GALT6 KBTBD3 N4BP2L1 IMMT RAB11FIP3 ATP10B TMEM67 ESRRG NFYB RPAIN TBC1D17 RNF175 RRP9 BCAT1 ZBTB14 ZNF592 JRKL CTSH PPT1 PPP2R5A CSPP1 LAMB2 EML4 IDH3B AP4S1 WNK1 WDR77 FBXO10 GTF2A2 CDK8 MAP1LC3B EAF2 GLT8D2 TNC SIDT1 PEX5 TMTC1 OGG1 MAN2B2 SLC16A10 TENT5C UBE2T AMN TGFBR1 DDX54 G6PD STING1 SERPINB6 DHODH NRL OAS2 PLSCR4 MYH11 GBP4 CMYA5 PHKG2 ANKRD13B CD59 RPUSD3 PTGR3 RASA3 HMGXB4 TMT1A ERP27 RRM1 CA12 TMEM219 LONP1 TP53TG5 KPNB1 PCNA SLC15A2 HSPA4 CYSTM1 GALNT15 CDK10 TAPBPL SMARCC2 EIF3H MAD2L1 FAABTP PLXDC2 ECE1 ACTL6A MCM4 NLGN4Y ENOPH1 HEXA PHYKPL NUP88 ZBTB17 FGD6 SHMT2 DIP2B CD9 BCAS1 RFESD UBXN1 MAML3 NUP43 TSPAN7 PIPOX OVOL1 RNF13 DKC1 ERCC6L HIC1 SKA1 PPM1A SHKBP1 SGSM3 BCL6B FKBP14 MAPRE1 AHNAK DPEP1 LDLR AOAH CLSPN FEM1C TIMM17B PER3 ATG4C PLA2G4F GSTCD WIPF3 ATG3 PTER CDR2 DLGAP1 ELL GRIN2A CCDC149 CTSG BAG1 TMEM144 IVD MCUB EBNA1BP2 ZNF575 MRI1 C2CD4A RNF214 EVL COPS4 TCP11L2 LRPPRC SUV39H2 DRC5 KRTAP5-2 SLC39A3 MGLL GTPBP4 GALNT4 CARHSP1 FGD4 SEMA3D PELI1 CRKL TMEM185B SIAH1 TOM1L2 NMBR SLC6A20 SPG7 HSPH1 EFEMP2 CRTC2 GTF2A1 ALKBH1 ANKFY1 STAM2 ATPAF2 APLF FKTN NUP155 OSBPL7 NUDT16L1 WNT2B SVIL SHB STRAP CUL1 KLHDC10 PIK3IP1 LYZ LRRC2 VPS8 OPTN SNX20 YTHDF3 TIMM10 N4BP3 HAPLN1 URI1 SZRD1 ATP5F1B BMP6 CYTH1 ATAT1 SLC71A2 GDPD3 SLAMF6 H2BC3 CCT6A CDC16 ZNFX1 ACKR1 FGFRL1 LHFPL5 LCMT2 OXGR1 SMARCE1 CABP4 WBP2 PLA2G6 SLC38A12 KLF3 CADM1 CCT7 CDKN3 CROT NRBP2 RFWD3 MKRN2 DPYSL3 TMEM175 TNPO3 CTSD NEUROG1 HIPK1 HMGA2 RGS11 MPHOSPH8 SNRPD1 RNF216 ABCA1 TNFRSF25 GASK1B NEIL3 MAN2C1 PAX1 SLC31A1 FLRT3 MED31 TM2D2 CHST14 TNFRSF10B GPR52 RPL35A MECR SEMA6C PPP1R1C MRPL44 BTF3L4 AGO1 SUN2 COL2A1 DUSP1 E2F8 ZSCAN25 SLC7A11 SRPRA LYN TSN SP100 TRMT61B CPNE7 FGF21 ZNF34 DCLRE1B UBA7 DRC8 RASA4 KIF17 ZXDA SCAMP2 DHPS CNIH4 ALKBH4 DCLK2 ZNF235 PLA2G5 SNRPN CKAP2 ARHGDIB TIMP2 CYTH2 MIB1 ALDOC ZC3H18 KALRN PUF60 ZNF326 MTR POMGNT1 MPO TXNL1 DNAH1 FBXL12 PHKA2 SLU7 TRIM72 CYB5R3

Column: 12862_2020_1633_MOESM1_ESM.xlsx-Table_S8-Unnamed_7
Caption: data across multiple brain regions downloaded from the Allen Brain Atlas [24, 25] (Table **1**)  Additional file 1: Supplementary Tables S1–S12
Genes (877): EOMES OLFML2B PDE4DIP PHYKPL SEPHS1 FAM3A ANAPC15 PSMD11 ARL4C GPD1 TMEM126B KRTAP8-1 FLVCR1 KIF18A SERINC2 YTHDF3 ID4 MCF2L2 MCMBP ZNF503 TNFSF10 MCPH1 ITSN2 CFAP65 DCC FCGRT DMRTA1 LIN7C BBS10 PLSCR4 DGKA CDC20B N4BP2L1 TKTL1 EIF3M PIGK PATJ PLA2G6 SHB GTF2A1 RPUSD3 CYBB LSM14B PHF6 RTKN2 BRD8 BCAS1 ENOPH1 RAB11FIP3 PCDH18 CD36 GIT2 MBNL3 H2AC11 GYPA MYH11 ABHD13 PPP6R3 PEX5 ARHGEF2 MMACHC TIMM10 CLMP NDST4 HPGD DSC2 GPX7 NCKIPSD NOS1AP TMEM70 HIPK2 HAUS6 CD86 ACAD10 TNFRSF1B HS2ST1 EXOSC4 MCM6 MIDEAS FBXO10 DCN PPT1 CCNB1 HCRTR2 STT3B DHPS SYT12 SLC9A9 TBC1D17 TNC DIABLO TXNDC17 DDX54 PTS MATR3 DNAJC17 PI15 VASN AIP IFI44 SCHIP1 GALT MID1 TOMM20 EPHB2 FLRT2 WNK1 RSKR SYNGR4 LHX9 ITM2A COPS5 ERBB2 RASSF4 TXNL1 TRIM22 ZFHX3 TNRC6B PADI2 ISL2 INKA2 TMEM263 ZNF92 KBTBD3 STX11 TNFRSF10D TSPAN6 BAG1 CDK1 PLD1 LAMA2 GNAI3 RNF214 CLIC4 ORAI1 TYK2 BHLHE40 CLMN CACNA1I BLOC1S1 B3GNT6 LYNX1 PSMB3 PBLD REPIN1 GFAP TCP11L2 GPR34 TRIM14 POGLUT1 KIF4A ECE1 SPSB3 XAB2 USE1 KLF3 TTC23 SQSTM1 MICU3 SOCS4 LHFPL5 MTMR6 TBC1D2B NSD2 PLAG1 LRRC2 RNFT2 PPP2R2A RASSF8 PLA2G4F LHX5 SLC15A2 CD74 MB21D2 WDHD1 ERCC1 MX2 PSMB5 TM7SF3 TBC1D1 UGCG RGL2 AP4B1 THBS1 DCLRE1B BTG3 SLCO2B1 STARD3 MECR GTF3C3 ELAVL2 NFYA CHCHD3 GPHB5 NAF1 H2AC15 PYGL FTSJ3 TMEM175 MTFR1 ATAT1 PDCL YIF1B ARHGAP15 IPO5 BCL2L13 MRPL12 TMEM121 ATG3 HNMT CTC1 KMT2C CLDN9 LSM6 KIF14 CGGBP1 PRIM2 ZNF701 CSTF2T PLXDC2 UBL5 MMD2 SDK2 B4GALT6 PSMD7 MTTP CAMSAP1 SNX18 CDKN1B FOS CASP3 PRKDC ADRM1 ARMC1 SKP2 PAG1 FXYD1 NLGN4Y PLD2 NUFIP1 TEKT1 BEND7 EIF3E ACTN4 ZNF592 GFUS EVI2B CTR9 AKR1A1 PRKCG NADSYN1 UCKL1 ANKRD28 PDE7A SIK2 SPA17 MAPKAPK5 CTNND1 BLTP2 MEGF10 PABPC5 SIX3 IL17RD RNGTT AFAP1 NDN FBXL14 FOXP2 PIPOX SPON2 SLC31A1 PTMS KIF23 TRIM13 STAC2 OBI1 DIP2B COX5A DYRK3 CYTH1 SLC50A1 TLR7 CYP2B6 TMEM255A CIZ1 TMED5 CACYBP CISD1 TPT1 KPNA4 TK2 FBXL12 UMPS COQ8A DDX23 DDX56 H2AC6 DEPDC1 FBXO32 ELAVL1 SKA3 CTSG ETHE1 IFIT3 U2AF2 DHODH TRIM72 DCUN1D4 SF3B3 TSHZ2 ZNF568 RBM33 RBCK1 FKBP14 TMUB2 ADD3 TOX RPL35A SELENOT RIMBP2 PAPPA2 SLAMF6 H2BC3 FNBP1 SCN9A PAK1IP1 TRMT61B DHX29 ARSK TOP1MT ZBTB6 AKT1 GSTK1 KIF11 CDC25A ITGB8 PLEKHJ1 CCBE1 RBM18 CSDC2 DEPTOR CHTF8 TP53 PARP14 ZC3HAV1L CNOT1 CREBBP SLC38A12 TMEM150A CHRNA5 KPNA5 CDHR1 NAA50 TTC28 LRPPRC RNF175 HDAC2 IDI1 BAHCC1 ABHD10 PDPR MAPRE1 RGS6 ACP3 PEBP4 DRC5 TNFRSF10B RHOT2 MAST2 PIN4 TAOK3 COPS2 USP1 NCKAP1L CRKL SKIDA1 NRTN FSTL5 ZNF138 TRIM7 TGFBR1 MSI1 IGF2BP1 RPS15 LIMS2 GGT7 ANKZF1 MTR TOR1AIP1 ZBTB11 XPO7 RNF216 NECTIN3 GPNMB TP53TG5 MYO1D PTPN18 TARS3 SPC24 TENT5A TMEM38B INIP KLHL7 XPR1 FBXL18 UBE2T GPC6 FADS3 MMP11 MTG2 EPHA7 PPIB PDZRN3 CHMP1B ACTL6A F11R LBX1 FOXP4 RRM1 ZMYM1 UNC80 CEP170B SMARCC2 SLIRP ZBTB21 ZEB1 TBC1D15 TMTC1 NUDT12 PCBP2 PMAIP1 OSGEPL1 ZXDA FAM53B ZNF738 RFT1 PUF60 SPATA6L TMEM94 TFDP3 BCL11B TAPBP ZNF420 JUND NEUROG1 PRADC1 HOXB3 NDST2 MRFAP1L1 KCNJ10 GALNT18 GNL2 DNAJB9 TEK ZNF621 SLC7A3 BCL6B PIK3R2 MKKS H1-3 CHAC2 RPL41 SH3GL1 ATG4C MRPS7 CSMD2 UHRF1 TAF1C CSNK1E ROR1 ETNK1 SASH1 TNFRSF25 ATP8B4 ALDOC PLEKHG4B DCTPP1 WRAP53 RIT1 FARP2 OSBPL7 THBS3 BACH1 NEDD9 PBK ILF3 PUS3 MICALL1 USP36 GTPBP4 EBNA1BP2 ALKBH1 PREX1 NOL8 GPR52 HSF2 ABCD2 SERTAD4 LMNB2 ANAPC13 NUP88 SEMA6C CD4 RP2 NPRL3 ATP13A4 PAAF1 ZBTB5 SUN2 RNF213 SUPT16H JRKL ACOX3 TM2D2 NOSTRIN AP4S1 SGO1 ZNF329 ELAVL3 NRBP2 REEP6 ZNF697 GIN1 CNKSR1 FCF1 B4GALNT3 SUV39H2 GPX8 TIAL1 CKS2 PHKG2 ZNF180 CHD1 UBXN1 CCDC158 HERC6 PAPPA CD59 CD180 GATAD2A RCC1L TMEM67 LRRC3B B3GNT5 EEFSEC TBC1D4 ZNF418 CD9 FZD8 RMI1 NOC3L CNIH4 STAT2 STAT1 SNRPD1 IVD SGK3 RFC5 CD44 DAB2 ELF1 N4BP3 MRI1 TMEM165 FOXE3 CHAF1A CYP1B1 VMP1 GLS2 ARL6IP4 PAK2 BZW2 PTPRD TRAPPC3 ATP1A2 SCAND3 PRPF8 LSM5 MOV10 LYRM4 ZBTB20 SLC6A6 DNAAF10 METTL14 PSMG3 MEX3C PLPP5 CENPK TOP1 ADGRB3 COX16 PILRB RBBP8 SIKE1 SYT17 GIGYF1 GPR85 G6PC3 WAPL TENT5C FTL MRPS16 PFDN1 TCIRG1 L3MBTL4 ZNF219 TRAM1 PIK3R3 UBE2N MIS12 GLT8D2 TOP2A NRIP2 FANCM APOE TEX9 INTS6 EVL BCAT1 MED23 SPTB H6PD CDK10 MKRN2 ZNF875 CTSW ANKRD6 CDC27 CAPZA2 PRPF4 B3GALT1 DNAJC15 ZSWIM1 NPAS1 ASF1A CPNE3 NDUFAF5 RCOR2 RANBP3L ZBTB17 TMEM177 DUSP16 RRM2 CDC6 LCMT2 VAV2 PNPLA4 IQCK TMEM54 DELE1 SRRM4 TMEM144 COL2A1 MOXD1 BUB3 PRKAB1 CBL KIZ GPC3 RPL9 TRAF5 EPHX4 DNAH10 RNH1 GTF2A2 WNT2B DLGAP1 ADAMTS10 TBXAS1 ZBTB2 CCT7 RHBDL1 RBM15B LRRC59 YIPF5 PPIL1 PRRC2A PSMD1 RHOJ TNS1 GK JMJD7-PLA2G4B MAD2L1 ACKR1 TMEM39B COPS3 SDHAF3 POMGNT1 CCDC59 PLEKHG2 HSPB1 MMUT CKAP2 ZNF567 BTF3L4 PPP1R1C EFTUD2 EID1 PELI1 ZBTB34 GLUL KIF17 CHST6 CYTH2 NDUFA10 ACTN2 FBXO5 YEATS2 FOXN2 TMEM63A NOL12 AURKA UBE2D3 ITGB2 UBE3A GATM C1S ZNF267 LRSAM1 NFATC3 NFX1 TOM1L2 BMP7 IDH1 PREB HS1BP3 TPCN1 AHNAK GFOD2 ZCRB1 TMT1A ACO2 CDKN2AIP GPATCH2 SHMT2 PDP1 ZNF587 CRHR1 FGFR2 TMEM97 FGF4 ARK2C HINT1 CTSD SRP68 CHL1 GPN2 IGBP1 RPAIN PCOLCE PRODH2 FANCB KALRN KHNYN ZNF618 VPS26A UBAP2 NUMA1 FAABTP AGPAT4 SNAI1 CDCP1 CA12 ETS1 DUSP1 OIP5 MIB1 SLC2A13 PIK3CG SPAG6 CDK5RAP3 CNTN4 CUEDC2 ALKBH5 RASAL1 VPS8 RPL15 LDLR ZNF573 MGAT1 TRIM5 CHST14 RTKN PERP FBLN1 KLK15 NIF3L1 RECK SRSF5 MYNN EFNB1 IPO7 NMD3 MARK3 SEMA3D FAM120C SLC39A3 FN1 UBA2 GRAMD2B GINS3 IWS1 BCOR ARHGDIB TFAP2C PARD6B IDH3B KPNB1 CTDSPL2 NBAS RFWD3 RBM43 CDH22 FAM216B CARHSP1 MED20 SOX3 SERPINB6 RASA4 VIRMA LSM4 CCDC80 COG1 RCN2 MED12 AGBL5 PEX2 SKIL BICD1 RFX1 CEP44 POLR2C RPP25L BAZ2A FGF21 SLC5A3 GTF2H4 SEC62 PTGR3 RPUSD1 ATAD1 VPS37A MORF4L1 PHKA1 TFAP2E MGP GABPA MLX SLC1A3 SZRD1 TMEM196 MOSPD1 PACSIN3 SFRP1 ITPR2 SPMAP2 MINK1 CDCA2 SET JUN OR1Q1 LMBRD1 TMEM219 PAPSS2 CSAD HMGA2 VTA1 CA5B KLHL9 GASK1B HTRA1 SKA1 MMRN2 TSN DDAH1 OSMR SCAMP2
